Gene lists read by software from the paper's tables and supplementary files (Rummagene). Names were converted to human gene symbols, whatever the organism studied; row order is not kept.

Genes (10): FABP2, FABP5, GAPDH, FABP3, FABP7, FABP1, FABP4, FABP6, FABP9, FABP12
Column: NIHMS1961171-supplement-Table_S1.xlsx-RT-PCR-FABP

Genes (5): FABP3, FABP7, RPS20, FABP5, FABP4
Column: NIHMS1961171-supplement-Table_S1.xlsx-RT-qPCR-FABP

Paper: PMC11027087
